Paper: PMC11076849
Source: Rummagene, which extracts columns of genes from supplementary tables. Genes are given as human symbols even where the study used another organism, and not in the table's order.

Column: DataSheet_1.pdf-12-Target
Genes (6): CEACAM3, CEACAM5, CEACAM1, CEACAM4, CEACAM8, CEACAM6
